Paper: PMC11732490 (part 2 of 3)
Gene lists read by software from the paper's tables and supplementary files (Rummagene). Names were converted to human gene symbols, whatever the organism studied; row order is not kept.

Column: mmc7.xlsx-SRSF2-GENE
Genes (1860): LYST WDR19 ATR TAB3 ATPAF1 MEGF8 UPP1 CEP131 NCOR2 POLR1A DGUOK ZNF143 EIF4A2 ZSCAN16 CHFR OSR2 DMPK REV3L AKR1A1 OGFOD2 ARHGEF40 MBOAT7 ZNF30 LSM14B PDE9A SNTA1 CENPI TMEM214 NQO2 HSF1 CDK3 TP53I3 LRRC23 DNAJC4 SEC61A2 GALE ZC2HC1A GK5 NINL DCAF4 ALAS1 ACSF3 WDR59 TMEM102 ALG9 ACAD8 PLD1 DNAJB14 B4GALNT4 ZFAND2B HPF1 MAP3K10 ARVCF LENG8 SS18L1 WDR53 TRMT1 ANKRD9 OARD1 PRKAR2A DAPK1 UAP1L1 PIGN CLASP2 SLC25A51 RFX1 SLIT2 RETREG2 IRF9 PHF21A BCL2L2 ZFAND1 ZNF35 SBNO1 GLE1 TMEM234 KLHL20 PAN3 IQGAP3 C17orf58 SLCO4A1 PHF1 DENND2B MED12L PRRC2B MAP3K9 DOCK9 LRRC45 HSPA12A THADA RBSN VPS16 SREBF1 VKORC1 SYNRG TMEM94 PCOLCE UBR5 PRKG1 IRAK4 ARHGEF10 MARK2 TICRR DNMT3B PRKRIP1 TDRD7 MZF1 SNX24 MTSS2 TET1 DMAC2 BLOC1S3 TMEM45A FGFR4 OSBPL6 MAPT KLHL7 HDAC3 HNRNPU MXD3 PGF GOLGA8T ZNF621 DZIP1L SCAND3 EML3 CRY1 SPDYC SPDL1 MFF TIMM44 AMOT MUS81 LLGL2 TESK2 NCOR1 ZNF215 SERP2 ZNF608 RAB11FIP3 MMS22L BNC2 LARS2 RWDD2B IRGQ TOP3B SLC41A2 RAD52 SYNGR1 YDJC SREBF2 DCAF10 RMND5B MECP2 WDR3 SLC29A2 SLC23A2 PSME3IP1 ODF2L MAST2 PDE7A ZFYVE27 ZSCAN25 SLC9A8 DCAF8 SLC12A9 STXBP5 SLC43A1 FANCI COMT TC2N NUP62CL STOX2 ENTPD5 HSPA14 NF2 CCDC150 SENP7 MTERF3 ZMYND11 RSAD1 DDIT3 SORBS3 DHX36 PHACTR4 DZIP1 CD46 HDAC10 PPM1E CYP20A1 MIF4GD LTBP1 ABHD5 AGBL3 FBF1 NPL PPOX RASSF2 SLC46A1 RNF123 CARD19 RNMT ETNK2 KDM6B AAAS HDAC6 TONSL ARHGAP26 NBN GGNBP2 WNK3 KLHL42 UBAC1 NR2C2 ICE2 EBF3 ELK1 MINDY3 SERAC1 ODF2 GIT2 SAT2 CEP170B MYBL1 ZNF559 TEX9 DIP2A CAND2 DSC2 LTN1 KRABD5 PRMT2 BMS1 PPP3CC SMARCAD1 TP53BP1 TMEM168 TIMMDC1 GRAMD1A WDR27 RAD51C FAAP100 TMEM143 POMK PARD6A BNIP2 TUT4 CDK11A BPTF ATG4C SNRK GALK2 FHL1 HROB COPS7B CNPY3 CANT1 BCL9L LAMA3 CHPF2 GLYR1 TCTN1 HS1BP3 TAF1C TEX264 SBK1 SRSF10 PAQR5 SPATA18 WNK2 QTMAN LMF2 ENAH UBR4 CACFD1 MFSD12 NPHP4 TMEM175 HLA-F XYLT2 USP46 OSCP1 SETDB2 HACE1 WDR83 AZIN2 COBL PKN3 GPR153 RNF220 GYG2 GRIPAP1 SEPHS1 ZNF213 DCLRE1B TRMU PDHA1 ARHGAP17 IL17RB SSH1 GGA1 ALG13 RFC3 TMEM126B GUCY1B1 RIMS3 ZBTB18 ADA CTC1 MEIS1 PACRGL CLDN15 SLX4 FOXRED2 SUN2 SH2B1 ATG4D FANCM APLP2 MRM2 CDPF1 YIF1A MED13 TTLL11 HECTD1 KIF13A CEP57L1 NME7 SMARCB1 EPB41L1 ZNF707 NDUFB5 KLHDC4 LONRF3 TOR2A RNPEPL1 ZGRF1 MANBA SLC25A36 GBA2 FBXW7 GTF2I PCCA RPUSD1 TMEM164 OBI1 PARD3 RPS6KB1 GLCE CAMK1 CDC14B CCDC136 FADS3 DNASE1L1 LDB1 STK39 RPRD2 ZNF195 KAT2A MMACHC BRSK2 ILK SEZ6L2 PTPN4 POMT2 AP4B1 GMEB1 KLHL28 NICN1 MAPDA MADD RAB24 WDR73 ENTR1 SEMA4F WHR1 SLC68A1 TSNARE1 YTHDC2 SYNJ2 UHRF2 ATXN2L TBL1X MAD1L1 MED8 MDM4 CPEB1 SGSM2 SMG7 AMFR PVR CD40 PDLIM2 PCDH7 PRICKLE1 SMPDL3A SAP30BP KIAA0319L TRAPPC10 ZC3H4 SLC36A4 FASTKD4 ATP2B1 DNM1 CBY1 GPR108 RACGAP1 FOXN3 POM121 PPIP5K1 SMYD4 CHMP7 NUMB FIRRM PDP2 AP1B1 LTAP1 YIPF1 ASPH PKD2 YEATS2 PPARD HECTD4 HBP1 WDR11 SEC22C PTMA RPP25L PIP5K1A CDCA3 CBLB KLRG2 SLC39A13 TXNL4A PRDX5 PLA2G6 ARHGAP32 LRRC42 DPH2 CCM2 DHRS1 ADCY9 TRIM11 ACADVL ATPSCKMT TRMT11 TRMT2B PPP1R9A GAB1 IFT52 FN3KRP NAB1 DGKQ ANKRD6 JPH1 TM7SF3 ATOX1 TLE4 FCHSD2 CHD8 UPF3A CEP164 NMRAL1 MSH5 TASOR STAG3 GNB1 PXK VPS13D RAPGEF6 ADCY1 SCARF2 SMG1 RPL41 CENATAC PTPRA SSH3 SH3GL1 ZNF45 FBXW2 ZNF266 BCL2L1 CYP39A1 PARP6 ATE1 CHTOP RUBCN SPIN1 PLEKHA8 SYNE2 VEGFB ADAM15 VARS1 FGFR1 LTO1 WIZ FDPS ZFYVE19 ZSCAN32 LIMK2 KIFC2 CEP192 RANBP10 NAAA RGS14 TTC3 ZMYM1 CPSF7 ATG2A PTK7 PPM1K TUBGCP4 LAMB2 PIEZO1 C2CD2L SCRN2 ZMYND8 PXYLP1 METTL26 EXOC7 HMBS CARD10 CDK20 MAP4K3 PDE10A ACSL1 GOLM1 FCSK CEP89 GOLGA2 MID2 PIF1 NCOA2 CRELD1 POLL VEGFA DDX3X BOD1 BAG6 ACBD3 NDUFAF5 KLHL2 PDCD4 CENPE SCAP MRPL33 FBXO25 NAPB ATG7 ZC3H18 CASP9 TSLIG1 CDCA5 LAMTOR3 ZNF106 TMEM41A CFAP298 CCDC88C ITGA6 RAD51D POGZ PNPLA8 SPNS1 PRC1 TTLL7 TUT7 GFPT2 DUS4L CLSTN1 IMPA1 SLC13A3 DFFB USP54 EGFL7 CLCN6 TTC13 TBC1D7 FBN2 TUFT1 TYK2 MYEF2 CLPTM1L TASOR2 NID2 DNAAF9 C1orf52 E2F2 SART3 GP1BB TOX2 FAM193B LMBR1L ADCK1 SLC33A2 RPS6KL1 PTPN13 TMTC4 PHF3 BECN1 CEP290 ANKEF1 LDAH PDE3B B4GALNT3 SCMH1 PLEKHA7 ARHGEF25 PEX26 CNOT6 PRR3 EZH2 VPS37C PARP11 KSR1 WARS1 GAK ACSS1 UBXN11 NEK3 RBBP9 ZDBF2 ABCC4 CACNA2D2 SFI1 MTMR3 PCNT CHCHD4 METTL25B ACOX3 TRIM3 ZFX INSIG1 FNBP1 BIN1 PLEC ADD3 MAPKBP1 PEX16 OSBPL10 RMP64 KANSL3 DCAF6 GPRASP3 TSPAN17 USP31 ZSCAN20 GABPB1 GLIPR2 BID FHOD3 GMPR2 ARID1B RPS6KA1 IPO13 MARCHF7 SYNJ2BP CCHCR1 TAF11 REX1BD ZNF557 PIGW MTIF3 KCTD17 SNAPC4 MAPK12 ABCB9 UBN2 CEP57 FAT3 ESCO1 GOLM2 EXOC1 PWWP2A D2HGDH CHIC1 SKP2 CAMK2D PLPPR2 TOP3A KIAA0232 COMMD4 IGSF8 HMGCL ETHE1 CELSR3 TOMM40L CAMLG ASAP2 BLTP3A EME2 E4F1 LTBP4 DERL3 ENOPH1 CAMSAP2 ARRB2 IFT22 RECQL CCDC57 CLTC KLC2 OGDHL PCYT1A OCRL DHX30 DNAL1 C16orf95 P3H4 AARS2 PSAP PNISR EEF1AKMT1 TAF6 COX16 TOR1AIP2 USP19 INPPL1 SLC44A2 C19orf47 HMGN5 MBNL1 LMBR1 PHC3 RTTN JMJD7 HERPUD2 IGHMBP2 CLDND1 DNAJC28 ACACA LSM14A AFF3 MYPOP OGFOD3 SLC37A4 PHLDB3 DOK4 XRN1 NAPRT EXOSC1 POLB BRD8 PCNX4 KLC1 TSPAN14 TSEN15 PRELID2 EPG5 CARM1 SLC35F5 HM13 CCDC186 ATRIP AKAP13 SHF VPS29 SPIDR DPH7 NPRL3 HIPK2 ALDH5A1 RPSA PLOD2 SLC8B1 MPHOSPH9 MLLT10 BCAT2 ZNF211 HMGCS1 ZNF33B PALD1 TCFL5 ZBTB48 ELP6 CCDC66 MIMS1 GLT8D1 NBDY ZNF821 PGS1 SEC31A CSTPP1 TTC7A TM2D3 EEF2KMT GUSB ADAT2 SLC37A3 PANK3 BPNT1 SSX2IP ATP5MF MYO1B SPG11 UACA GCH1 MYNN DENND4A RNF121 PARP8 POLR1C TPCN2 CCP110 SLC24A1 SUMO1 DGCR6L KDM6A GLT8D2 IFT88 MZT2B AMACR PLOD3 CDK5RAP2 CASK GUCD1 PHF5A IRF3 PTGR2 ATM CA5B ESPL1 PIP4K2C AGO3 ZNF267 RCOR3 ZNF714 TEX30 IDH3B ARHGEF12 TRIM26 TMEM50B GPR157 MUTYH GREB1L DCTD DCBLD1 SETD5 POLM FXYD5 MTG1 C8orf88 SLC71A2 OTUD7B STK17A EXO1 TMEM33 REPIN1 POLI FBXO38 PKD1 MINK1 TROAP CPS1 CREBBP METTL21A STARD4 ARMCX5 PLEKHM2 TBC1D22A AFAP1L1 DYNC2I2 CNNM2 RPS6KA6 CZIB TMEM39B NUBP2 ATG16L2 FRYL U2AF1L4 SS18 MYCBP2 ATP6V0A2 ZKSCAN4 DDX11 SLC4A11 RAPGEF1 KLHL17 ZDHHC20 ZBTB49 EZH1 RGL2 MED4 SEC16A ACAT1 DYRK4 DOP1A ZNF691 SMTN ZFP64 TCF25 PPP2R5B SLC2A8 MVK GCN1 EEPD1 LARGE2 MKI67 CD151 ATG4B CYBC1 CHEK1 DCAF1 SQSTM1 BRAF SMCO4 PPP2R5D TMEM129 KCTD18 SYS1 CSPP1 ANO5 INTS8 SKIC2 ZNF346 PRMT9 MPP3 DMTF1 MPV17 TMC6 CDK10 RNF157 MAST3 HYI CLK3 TRAPPC14 USP37 ANKRD52 APEH HELQ TP53BP2 MCRIP2 FIS1 PIKFYVE CFAP410 SLC25A16 JADE1 RHPN1 COQ3 MPDZ ACVR1B MAPK8 AHR MED25 AXIN2 SUSD1 STRIP1 ARHGAP33 ZNF778 WHRN POGLUT1 STAT1 ABCB1 ANKRD13B THOC2 NDOR1 AP5S1 INTS3 SLC35H1 HID1 HSPBP1 PCSK7 TMEM25 LYPLA2 SLC10A7 S100A13 FHL3 UBXN2B LRRC40 ANKS3 SIK3 PDIA5 CAST CETN3 RBM33 ATG13 MGAT1 RNF40 TANGO2 BLTP1 TYW5 EVC FUBP1 HEXD MDC1 ICAM5 ZNF207 KIF21A RAPGEF2 NDUFAF6 INO80E CUL4A GRK6 SPATA20 ABHD11 COG1 NVL MRPL9 TSC2 SNX14 ZNF620 CCDC88A MAP3K3 RABEP2 INVS LAMP2 POMT1 LIN7B NRCAM ZNF875 GTF2H2 ABI2 BBS1 KLC3 ZNF410 KAT6B ZNF75D TINF2 ZZEF1 INPP5F SLC26A6 NEDD1 SLC25A26 LRP8 PHYKPL CASP8 PHLDB1 EPS15L1 JMY PIGT BICRA TCF7L2 SLC6A9 TEPSIN NUP98 ABCC10 ZYG11A GPD1L MKNK2 CAPN10 EPB41 CERS5 PRKD1 C2CD3 GNPDA2 NOP2 RNF31 ACY1 SPATS2L ZNF232 SCRIB NAIP GSDME SEC24B RNF185 MCRIP1 SLC35A3 FAXC GFOD2 PCM1 EIPR1 LRRC1 TM7SF2 ATP6V0A1 LRCH4 HACL1 PLXNA3 TRMT61B IRAK1BP1 RCCD1 FBXO17 MCAT CCSER2 UQCC5 ZNF263 DPYSL5 EXD2 CDH24 SPPL2B MTMR14 FRMD6 TESC TTL TDP1 BCL11A TMEM218 ERI2 KLHL29 CKLF CPT1B SPRING1 SLC22A5 KMT5B PMM1 ZFYVE21 PRPF40B SLC30A6 RANBP1 EEF1D CEP104 DHRS11 CUL9 VARS2 CREB5 GTPBP2 RTKN SCML2 PELI3 TNK2 PLEKHG2 TMEM177 AFG1L GATD1 API5 PLEKHG4 RBM15 AHDC1 PRELID3B TMTC1 ANKRD13D ERMARD TDRKH TANK SHROOM1 CDK5RAP3 UBP1 APPL2 LPGAT1 RDH11 TARS2 CHCHD7 ZDHHC16 PROSER3 VPS13A EIF2AK2 UNKL DAB2IP KITLG CRIM1 WDR25 SLC38A9 HERC2 ARIH2 NUDT22 RFX2 KHDC4 PCSK5 SENP5 AKT2 DHX32 TBC1D10B SNX5 KIF3A SKA2 COLGALT2 SMAD5 NAT1 STRADA RPL26L1 SLC38A7 GOLGA3 GAR1 KLHL8 ATP8A1 ZNF7 HIP1R PEX7 TMEM134 AHI1 INTS11 ZNF646 ADARB1 PPT2 WDR90 SKA1 BIRC6 CASC3 SLC39A11 ATP8B2 HDAC11 OPA1 PHF8 CCDC102A SETD6 FANCA ZMYM2 FGFR3 RWDD2A SSBP2 HEMK1 TRIM65 ZBTB8A ENO2 FAM204A MARK3 TUB FIGN SLC25A12 CTSL SLC25A23 NPIPB13 SENP6 DOCK4 LPCAT4 SLC25A37 FANCL ACAD10 EMSY SBF1 MSH2 VCPKMT RECQL4 THRAP3 DNAJC13 ZNF394 UBE2D4 PEX5 CPSF6 NBPF9 DBF4B EDEM2 UBR3 IL4R POLR1H SIRT7 RNF217 HSF2 CRYZ UBE3D KRABD3 PRUNE1 SLC35F6 ALS2 MTHFSD INTS1 SLC25A11 TMEM167B PXDN RRM2 RETSAT RPAP1 KIF4A ATF2 COG5 CHD1 PAN2 ELMOD1 FBXL15 RFXANK KIF17 HOXC4 PPCS ZNF430 PUF60 FAM13B BAZ2B ARMC8 CHD9 RBM26 DENND4B GREB1 HACL2 ATP13A3 HLA-DMB NKX2-5 TYRO3 FAM184A ROGDI KIF16B ARFIP2 ENOSF1 EEF1AKMT2 TPRA1 PHAF1 CTNS RBCK1 TTI2 SLC35D4 CDC25C POLE3 SLC9B2 TNRC6A PASK FBXO48 ZMIZ2 KATNAL1 PICALM ENSA FOXP2 ZNF717 MMS19 FCHSD1 ELMOD3 SAMD8 NKTR HYCC1 PRR5 USP30 RND3 TCAIM RHBDD1 VPS13B SLAIN2 GMEB2 PIK3CB TMEM8B CBFB NEURL4 PWWP2B PPP1R13B WDR24 PTBP2 ARHGEF11 SEC31B MAGI1 FANCE LSS USF1 SAFB2 PFKM IFRD2 ISOC2 RPUSD3 IFI27L1 GATAD1 SARS2 NAXD RBM45 CEP43 AKIP1 PCBP4 TUBE1 ABCD4 NUDT14 LRSAM1 CROCC ZNF142 SOS1 PCMTD1 WDR26 PGAP1 CDAN1 EMC9 MYO5C CNTNAP1 HEATR6 SIRT3 TTLL5 CLASP1 FBXO22 MED16 NDUFS8 GPR137 VEZT PYM1 IKZF5 BBIP1 IQCE FIGNL1 PARPBP SP3 CLCN5 ERCC2 DAP3 TMEM145 TMEM161B KDM3A NMT2 FUZ PTPN3 DNM1L ZNF202 HDDC3 HUWE1 COQ8B ROBO1 SLMAP PAQR4 BTBD10 POC1B NASP ADAM22 PSMD11 ADAM11 PABPC1L MPI CLTCL1 PCNX1 FNIP1 HCFC1R1 ITPRID2 ITSN2 RPAIN PSEN2 NFKB2 PTPN18 CWF19L1 STK36 PTPMT1 AOPEP TTC31 BBS4 TPD52L1 HAUS5 ZNF692 ARHGEF1 NHLRC3 ZNF484 PHKA2 LYSMD4 PROS1 MLXIPL THAP6 B4GALT4 DMKN COX10 ZNF268 GRTP1 DSP ABCB6 COMTD1 ADGRL3 ZNF273 RASAL2 SUMF2 ZNF644 ANKZF1 SULT4A1 IKBKG SLC25A1 MAST1 FAM219B RERE C11orf24 AGPAT3 KCTD15 OSBP2 MBNL2 TATDN1 EML2 RAD51 CNST PHTF1 FAM221A TBCEL RBM11 ZNF561 COQ6 CPLANE1 GIGYF2 ZNF684 GRB14 DCAF17 NFIX UBR2 RANGAP1 TMCO6 PRXL2B SAMD4B WAC CLOCK VSIG10 LRP4 PABPC4 UQCRB SPAG9 GSTM2 FBXO4 EYA3 FANCG ATP2C1 STEAP1B OSBPL8 BORA TNIK GGA3 ATXN2 TEAD1 IFFO1 SHMT1 CCDC28B TAF1A IFT140 CLASRP WRAP73 DHODH TMEM161A TSPAN33 SLC20A2 NAV1 IFT122 SOS2 MFAP3 CUX1 COPS7A STAT5B HMGXB4 FBXO27 MTMR12 ZSCAN23 EXOC6B HDHD5 ZZZ3 MFSD11 PNKP ZNF23 IKBKB MON1A GIGYF1 CAMK2G FAM171A1 RPGR IMMP1L VWA8 PTBP1 CEP250 CARD8 ALG2 CERCAM CABIN1 WASHC5 DNA2 VCAN USP40 LAS1L STAT2 CDADC1 SFXN4 ABCA5 HERC5 EIF4E2 TTBK2 RIC8B ZNF444 ZCCHC4 QTRT2 EHMT1 CLK4 HIPK3 TMED4 CUL7 ECE1 STRN3 CAMSAP1 FBXL2 SLC7A11 FBXL4 MTCL1 ELP2 AUTS2 RHBDL1 ARMC1 HCFC2 ATG12 ZFAND4 SUPT20H MYO19 FNTA FAM199X ERCC8 PRSS16 TSPAN9 PANK2 NFKBIL1 MEIS2 C20orf96 DENND2C TCIRG1 SF1 ATP11C TMEM267 SLC1A1 DOCK6 DAGLB EIF3B ZKSCAN5 CCNT2 TANC1 VPS52 USP15 ENTPD6 PPIL2 CEP83 MED23 TET2 PUM1 BOD1L1 NR2C2AP B4GALT3 IMMT TRRAP RBM27 SIM2 CIP2A HPS4 DCTN3 LAYN WDR62 SRP19 AKAP11 CDK2 ALX1 TXLNA MGRN1 MCM3AP SPOUT1 FN1 SNRPB ZNF653 DDHD1 PYCR1 USP28 CAPN15 TSPAN5 ROBO2 SUPT16H C19orf12 POC1A ADAT1 RAP1GDS1 RHOT2 KMT2B SGSH DPH5 ATP13A2 ABCA3 EFCAB14 PPRC1 ANKS6 ZNF827 WDHD1 OCEL1 LONRF1 PRRC2C APBB3 NLRX1 PRPF6 PPP1R12B ALG11 TRIP10 DHDDS FBXL12 CEP44 SMARCA1 HGSNAT NSUN4 PUS3 TMUB2 PPP3CB AP4E1 SGSM3 CCDC91 MRPL3 PHYHD1 ZNF446 EIF2D BLTP2 ZSWIM7 IQCC GGCX C21orf58 IQSEC1 USP33 GALNT2 SUCO RFWD3 MRPS18C CREB3L4 SLC35B3 TTC23 PAM RPS28 THEMIS2 POLQ STARD5 KMT2D USP35 IVD SLC12A6 XRRA1 ARSK ZNF280B SYPL2 MAZ NFKBIZ MIB1 SIRT5 MCOLN2 SECISBP2 MCIDAS AGFG2 SUOX IRF1 ZXDC AIG1 SLC47A1 IMP4 TXNRD2 TENM3 MSMO1 OGG1 AKAP9 NCOA3 ILDR2 E2F7 RGS12 THAP1 CHRNA5 CHTF18 DMD LRRC49 MCM9 ASPSCR1 NAP1L4 GRB10 GUF1 IDH3G CALD1 DZIP3 ASIC1 DEDD2 TRAF3 ZNF189 ZNF668 RFC4 TBC1D3I FASTK DDX46 ZNF37A FERRY3 ZNF678 ZNF655 TIRAP CPNE1 USP45 SLC25A30 MFAP2 PDP1 MINDY1 RLIG1 PGAP3 RBM4B DOCK11 ARID5A NFS1 AFDN GPBP1 ATG2B ZNF607 MAP4K2 ANKRD16 HOXB9 NTMT1 DMAC2L RIT1 ANKS1A UVSSA NIN TRIM25 FBXW8 CTIF GOLGA1 PPIA NCAPG HAUS4 EP400 ZNF236 INTU NPAS1 RPS2 FOXRED1 ACBD4 EPHA7 SLC39A4 ATP11A GTF3C1 MIPOL1 MAN2C1 ARFRP1 ADCY6 GALNT6 LRRCC1 PIDD1 SMAP1 PPP6R3 DLG1 ZNF740 NUSAP1 POLG PBRM1 FLAD1 TEDC1 UBE3A MACF1 MAP4K5 ARFGEF1 GLRB PCNX3 NBEAL2 TIAL1 CENPS GRHL1 TPP2 DNMT3A AASDH CASD1 SLC26A11 TMEM14C ZNF397 ACAA1 FBLN1 MICAL3 TRAIP MOCS1 AACS COQ9 IFNLR1 B3GALNT2 EIF1AD VAMP8 ARMC9 COBLL1 MBD4 PARP4 USP4 TRIOBP UBAC2 PTPRS METTL23 IQCK SDCCAG8 GNB5 MON1B SCYL3 ZMIZ1 MYO6 ZNF618 KAT6A DOCK3 ASL ZNF514 FAM50B MAP4K4 LRCH3 EIF4B PLAGL1 ATP6V1H EPB41L2 ITPR1 TMEM185A FAM13A EPS15 KLHDC10 MATCAP1 ADGRB2 CADPS2 SPTB BBS10 KYAT1 UNC5C PCID2

Column: mmc7.xlsx-SRSF7-GENE
Genes (1346): ZFP90 CLASP1 XPO4 SLC29A2 RHBDD1 EMC8 TSPAN9 HMGN1 USP10 KANSL1 ATP11A HID1 UPF1 DDB2 FGFR2 EME2 PSTK CLTCL1 PLA2G6 SAMD11 SIRT7 HACE1 PPP4R3A LUC7L3 SHKBP1 LZTS3 PGAP2 PLAGL1 ZFYVE27 ZFYVE19 PEX26 PLOD2 KRIT1 RRN3 FAM13B CRELD1 ALG11 AHDC1 CCDC150 LONRF1 C1orf52 HNRNPA2B1 CDK20 RTKN ABHD5 ACSS1 TAF1C ZSCAN26 TINF2 RNF213 DGCR8 MIF4GD VPS26C FGFR4 BAZ2B DCAF10 LRRC75B EIF3B CARD19 AP2M1 SIK3 FERMT2 SMG7 ELAC2 SGSM2 ZNF227 CEP135 ASCC2 ZNF736 PCMTD1 GGA3 DENND1A CCDC66 DECR2 KHK MAP3K3 STX2 METTL25B CNST CRIM1 TRIP13 FBF1 BCKDK UROS CDCA7L CHMP7 SYNJ2BP CACNA1H TKFC NDUFS1 ALDH16A1 RAB22A SPHK2 ZBED11 AP5Z1 UBE2Q2 C4orf33 KLC1 FOXJ3 PDPR SWT1 HOXD4 PTPN18 ENDOV ZNF875 ATP2C1 FLAD1 YIPF2 KATNB1 ABL2 ZNF263 THEMIS2 DSN1 FAM219B VAV1 CSPP1 WDR91 ZNF446 SLC25A36 MTIF3 AASDH PIGP NCBP2 ACSL1 FHL1 SELENOO BCORL1 ZGRF1 TBC1D19 TPM3 MAPDA VRK3 C5orf34 MPND CFLAR CUX1 VPS29 TBC1D25 CDCA3 RAD51AP1 ENY2 CXXC5 SYNE1 SAXO6 CASK CCDC120 PLD1 SS18 DBF4B MAPK12 DNAJC16 NFAT5 PPP4R1 HDAC3 FGFR3 ACOX3 P4HA1 IFT88 SART3 ALPL GGCT BRAP UAP1L1 AOPEP SSBP4 CRBN CAMTA1 KIAA1958 CLOCK LYSMD4 P4HA2 SLC22A17 PLCG2 PRSS16 CD320 PAXX RRM2 TMEM106C NKTR NDOR1 ATG2A ZNF619 TBC1D22A PKD1 GBA2 MYO19 EYA3 AUTS2 EHMT1 SCHIP1 PLEKHG5 MPI ZNF37A ZNF343 TEAD2 FOXN2 CDC42BPB ELP6 MTRR PHYKPL LRRC8E DLST IKBKB SYK MBTD1 CADPS2 ZFP30 SLC41A1 PCM1 ELMOD1 PLD3 TM7SF3 MICAL2 ST3GAL3 PRMT3 FN1 GOLIM4 CRYBG2 LSM12 GAS2L3 ARMC10 PRMT2 PEX1 RHOF ANAPC10 NSUN4 GPR137 GCC2 DRC8 KCTD13 GDF11 PHF21A ATP9B ZNRF1 FAM76B HTRA2 MPV17 MED22 ZNF205 SORL1 CUL5 RBCK1 POC1A SUPT20H DENND1B TMUB2 LRRCC1 PUF60 C2orf68 EPHA7 TMEM175 B4GALNT1 ABCC4 RSPH3 PUS1 TRIM13 XRRA1 UBXN11 SLAIN1 ADAM22 KCTD17 COQ3 OSR2 GGA1 MMS19 TMEM216 GNB5 DOCK7 GOLGA8T MRPL33 PTGR2 KDM5C LIPE DMD CYB561D2 MAP2K6 SKP2 STXBP2 TOP3B ROBO1 PDK3 CASTOR2 ZNF821 TEPSIN HERC2 SEC22C TLCD3A TUT7 NEK9 BORCS8 IFT54 SLC11A2 PRPF39 BCL9 CEP192 BANP CENPO SULT4A1 NEU3 MACF1 ABHD11 ESPL1 DGUOK EBF3 ATM EFNA4 SH3GL3 TONSL SLC2A8 EVI5L VCAN RPGRIP1L TRPT1 RALY VCPKMT GALNT13 SLC9B2 ITPR1 PRAME AACS IFT20 ZNF621 HPS3 ST6GALNAC4 B4GALNT3 HELQ POLK TROAP SDCCAG8 URI1 CDPF1 TEAD1 CHD1 ABCA7 ZNF195 IVD DOCK1 TRAPPC13 ARMC8 LRIG2 ZNF280D SH3BP2 RMDN1 POLD3 RPS6KL1 FOXN3 LRRC37A TRAPPC2L ZFC3H1 KCTD20 GK5 PXMP2 TSPYL2 TSNARE1 STEAP1B ARMCX3 SMURF1 CHMP4C FAM114A2 ECEL1 SSH3 SPATA20 EXOC3 COL4A5 TULP4 ATXN2L HOOK3 SLC35H1 HYAL3 ELOVL1 HIGD1A DIP2A TSLIG3C TRAPPC12 NDUFB5 SCAND3 CEP43 RSF1 SMC4 CHRNA5 VSIG10 TMLHE GAA DTX2 TCTN2 SLIT2 ATP6V0D1 UNK SFI1 PARP6 KAT6B DCUN1D2 TRIM28 ST7L RPUSD1 GSKIP PICALM MCM3AP ALDH4A1 ANGEL2 SPIRE2 AKIP1 SLC8B1 THUMPD1 CREM CCDC88A FGFR1 UBE2D4 TBC1D32 CEP295 WDR81 CDK10 TEX30 TMC6 NCAPG2 FUZ ZBTB25 FIP1L1 CHD3 TRPC1 RBM26 PFDN1 CDK5RAP2 NAAA ENOSF1 TPCN2 FMNL2 ZSCAN21 STXBP4 ALX1 DTNA CTC1 ITGB3BP PSTPIP2 GMPPB UTP25 TNK2 PRELID2 SCAMP5 R3HCC1L PTER OCEL1 MYEF2 ERLEC1 IRAK2 YBX3 PPIP5K1 CCDC136 RPUSD3 NTMT1 KIFC2 GATAD2A TSEN15 NASP PBDC1 SNTA1 ABCD4 ADARB1 CEP131 CDC25C CELSR3 CNTNAP1 SECISBP2 SYDE2 RTN2 PPT2 RASEF MYB RCBTB1 TRMT1L BRD1 KATNA1 METTL22 CENATAC FANCD2 BEX3 ARL14EP SMARCD1 ZNF266 MED1 RHOBTB2 WHR1 ZC3H4 SPCS2 AFDN COA1 ZKSCAN3 SYTL4 PIGW MBD1 TOR2A PCNT GLS TBCK MTX3 INTS1 NPAS1 ADAP2 PRDM15 HM13 CERCAM SZT2 LAMA5 MRPL3 DMTF1 DEDD2 USP34 DOC2A GAK PGAP1 CEP170B NUP62CL RGS12 STRN3 FNDC4 FKTN GOSR1 C1D USP14 RNF34 CFAP410 SLCO4A1 DHX37 IRF3 DHRS13 THAP6 PPM1K ZKSCAN5 LZTFL1 PRR5 ZNF202 MOCOS NDUFAF6 ZRANB2 SFMBT2 DELE1 TUBD1 ZFAND1 APAF1 IGSF3 PPFIBP1 KRABD3 NCOR2 LARP1B ITGB1BP1 NSMCE2 POU6F1 AGTPBP1 RPP14 POMT1 TEFM CPSF4 TLL2 TUBG2 CEP290 ACACB KLHL42 DLX1 AP3M2 ANK2 ADAT2 RRAGB RIF1 KTN1 GINS1 PIBF1 SMARCA1 ATP7B POLR3F DMXL1 SLTM FBXO17 ZNF232 PARD3 LDAH MOK FHIP1B ZC3H13 RALGDS PI4KA LRP6 RNF146 RAD1 SLC35D4 ATP11C DENND4C TRIM37 ICAM5 STK33 FANCM AHI1 TMPO DNASE1L1 SEMA4F RNF111 KATNIP REEP2 TCAIM TEP1 COG2 PCDH7 MEIS2 PSMC3IP ZCCHC14 POLR3GL FAM184A CNOT1 MCOLN3 HUWE1 PPIP5K2 ANKS3 SNF8 ZNF714 ZNF780A ARID4A MIS12 ARHGEF12 ORMDL1 HMBS ZNF142 C1orf159 USP4 RAB11FIP3 TEDC1 ZNF397 ZNF77 FIGNL1 MAPKBP1 MICAL3 CIB2 ZNF189 PAFAH2 ZYX SUGP2 HMBOX1 ASL TRMT44 ACOX1 VPS11 PARD6B RGS19 ZNF721 GALNT6 MEF2D NCAPH SLC50A1 CLSTN1 RPS6KB1 DTNB SMAP1 MIB2 PVR FAM199X TMEM14C DHX35 KIFC1 SIRT5 MTUS1 PCBP4 LONRF3 AFG2A GPR176 PPFIA1 CHFR RWDD2A PRPF40B NPIPB13 COBL C2CD3 CCNT2 TBC1D31 MTIF2 CDHR3 PPARA RABEP1 VIRMA GSTZ1 RAB11FIP4 TAF6 NPRL3 APLP2 SGO1 ERI2 ODF2L MBNL1 ARVCF CLCN6 GNPDA2 ARHGAP27 OGDHL HEMK2 NR1H3 VIPR1 RAD54L PPHLN1 TSPAN14 SEC31A LINS1 VARS2 CACNA2D1 GPX8 DMPK CSRNP2 DZIP1 SPIDR AFMID BIRC6 ZNF200 HAGH DENND2C ATG13 ZNF260 PPP1R13B NAXD SCRIB RNF123 CSPG5 ELOVL7 NETO2 PARPBP UBR4 ADNP CPNE1 ZWINT EXOC1 PXDN LLGL1 PCNX4 UBP1 COMTD1 MAN2C1 SETDB2 TP53I13 VPS16 ABCB9 RBM15 GABBR1 LENG8 SEC16A SBK1 CHRNA7 PPM1E PBX3 CAD SMPD2 REPIN1 HNRNPH1 TTC23 C1orf50 SCMH1 OCRL DNM1 OGFOD2 PLEKHJ1 ARIH2 ITGA6 NAB1 ADIPOR2 FASTKD1 CBARP SH2D5 CAMSAP1 CASZ1 LSM14A LHFPL2 SPATA33 ARHGAP1 EML3 FAM120A MOSPD1 CCM2 PHTF1 DNA2 ZNF316 LCMT1 AKAP13 PAQR3 STRIP1 SLC41A3 ISYNA1 MECR D2HGDH UIMC1 STAT2 ZNF45 MYO5C SPG11 INPP5K FAM219A TMEM218 TRIM16 ZNF517 WDTC1 CHTF18 IFT81 SMTN DNAJC10 ATRX R3HDM1 PROSER3 PCYT2 VPS28 ZSCAN23 EFCAB14 ACP1 RTEL1 GPCPD1 CCDC106 FAM222B FCGRT PFKM MAP2K4 TST LTBP4 FBXL12 EPOR TTLL5 DHX33 PRKD2 FASTKD2 MLXIP U2AF1L4 PPCDC TOR1B ASPH GEMIN8 PLEKHG4 PCNX1 TBL1X TANGO2 CEP72 CARD8 FAM135A RWDD2B SLC25A48 IL17RB RNF150 RASGEF1B ZXDC BACC1 MATCAP2 FGFR1OP2 SCAP METTL26 CCDC122 DIP2C PPP1R35 BECN1 RBPJ MEIS1 GEN1 GLCE SNX14 LTBP1 RAB29 PITPNC1 LRCH4 KIF3A ANKRD13B LAMTOR3 ASIC3 TFDP1 LSS CHTF8 IFT56 RSRP1 SLC35F6 PTPRG KIAA0319L POLB AP1G2 C19orf12 IFNAR2 NME6 ACAD8 TTC8 DFFB CBLB WDR35 SEC14L2 MKS1 MAD1L1 TTC38 GPBP1L1 MON2 TSR1 NAGLU DPCD RBBP9 ALKBH2 TESK2 ABI2 SNAPC5 MADD ZNF215 GFM2 PTPRA PRKAB2 GRAMD1A RUFY3 SUN1 ARID1B ARID5A ISG15 POC5 PABPC1L NPHP3 ZNF75D TASOR2 ALKBH3 PPP1R7 EML4 WASHC5 HNRNPL YDJC SOBP FAM185A MPP3 HYCC1 MPHOSPH9 LEF1 PIKFYVE SENP6 EIF6 KITLG DOCK3 DNM1L UTP14A ARHGEF39 GLT8D1 LTAP1 KNSTRN ISCU NOTCH3 LDLRAP1 AZI2 RPS6KC1 PEAK1 SLC29A1 CC2D1B TMCC1 NDUFC1 MNMIP1 PHKB IFT122 TPTE2 THTPA RHOU MEF2C SHANK3 PHLDB1 TMEM170A ENOPH1 C22orf39 DHX16 MON1A ODF2 TBC1D24 WSB1 INPP5J PPP1R12B SCPEP1 ISL2 MYSM1 PRKD3 SETD6 PRR14 MFF DCAF8 LIME1 GAS6 TESC HECTD2 USP15 PKDCC NMRAL1 TASOR RIBC2 PMM2 TRAIP MTSS2 ZNF711 GLE1 KMT5C ZNF518A ZNF852 TMEM120A SPNS1 CCNG1 COASY DCAF6 TESMIN N4BP2 SYCP2L MINDY1 BNC2 TRAPPC6B USP33 HP1BP3 EIF2D TRIT1 ATG10 EXO1 TSC2 MGRN1 UAP1 TASP1 SSX2IP PLEKHA1 MTMR14 ZNF655 ERBIN KIF24 ELMOD3 WDR90 EYA4 ARHGAP32 DPYSL4 WDR17 REV1 TCF3 ACAD10 MLXIPL ZNF276 ACSF3 CAPRIN2 EDEM2 INVS SDR39U1 LMBR1L DNAJB4 IFI27L1 MORC4 EML2 TMEM126B CLK4 ROGDI MAPKAP1 RASA4 DYRK4 THNSL1 CUEDC1 ZBTB8A WDR37 TNRC6A CANT1 DRC4 BBS7 EPN2 LRRFIP1 FAM229B PRKAG2 RAD51D FAM168A PBRM1 ADGRB2 ZFYVE21 ZDHHC4 IPO13 POLM PGS1 MYO1B ALAS1 B4GALNT4 CCDC93 EVI5 RLIM ATPSCKMT ZNF16 DCLK2 GRK6 DCLRE1C LRCH3 CHPF2 SH2B1 ARRB1 FADS3 ST3GAL6 EPB41L5 HOXA3 LRIF1 RBSN DEPDC5 AMH TUBGCP6 MEGF8 SYNRG MITD1 SENP7 AKT1 ARMC9 PAPOLG TRAK2 NUSAP1 CORO6 GOLGA2 TCFL5 TAB3 IQCB1 NSMF PALM SLC29A3 NKAPD1 TPCN1 QTRT1 ZMYM1 MTX1 TLE4 USP24 TPRA1 P3H4 HIPK3 PUSL1 METTL21A LRRC42 TTC13 ZSCAN12 MAU2 FHOD1 RAP1GAP CASP9 DIS3 EFHD2 SLC43A1 HYI CENPK DNMT3A SLC24A1 OPA1 CROCC AP1M1 NAPB TARS2 IFT43 RITA1 CCDC57 MUTYH GTF2H2C WNK2 DUS4L LARP4 PACS2 THUMPD3 CEP44 LAMP2 TET1 HECTD4 TP73 RRBP1 PCNX2 TEX261 HAUS4 TENT5A ZNF638 PTMA GKAP1 PNKP PTPN13 STXBP5 ADRM1 RNMT SERAC1 SPAG9 LOXL2 SRRM2 SREBF2 ELP2 ZDHHC21 FDXACB1 VLDLR IQCE MTERF4 TM2D3 FBXO22 DPP7 RELL2 RIOK3 USP16 SLX4 MYO9B THOC3 PPP2R2D YJEFN3 TYK2 RGL2 MELK SETD4 ATG2B NBR1 PTRH1 ICE1 FBXW7 INF2 PACSIN2 RICTOR VTI1A ELP1 TSEN2 KIAA1586 FKBP7 SNX25 C2orf76 NCOA1 HCFC1 HDAC10 NBEAL2 CFAP68 SKA3 GTSE1 ERMARD TBX2 STRN HSF1 NCKIPSD DMXL2 INTS11 ADD3 ATP13A3 PER2 DMAC2L ACTMAP PHKA2 RBM10 PACRGL GRK3 CTIF NRXN3 NAT14 MED16 WRN TRAPPC6A ALG2 RAPGEF2 GOLGB1 FAM193B QTMAN DTX3 PIGN TBC1D1 CLK1 IFNLR1 MAGI3 NFRKB TCTN1 SYBU PTBP2 NICN1 BID ATAD2B HSPA12A ADAM11 KLRG2 DHODH COMMD5 USP8 MRC2 TTLL3 MCOLN2 VPS8 ZFTA ZNF668 USP54 FBRSL1 FBXL3 BRCA2 SMIM7 NEK3 PRKAA1 USP46 KIAA1191 ZNF420 ZNF74 ZNF738 ZYG11A BRF1 GYG2 PAX6 EPB41L1 CARM1 LRP8 FBXL4 WARS1 CCDC32 HOXC4 TOM1L2 RBM5 GULP1 FHOD3 TPD52L2 FANCA TEAD4 C20orf96 GREB1L SNAPC3 FRYL KLHL17 MICU3 VASH2 MYBL1 DHRS11 OSBPL6 RNF135 OGFOD3 MYLIP ZNF148 FBXL6 BIN1 DHX32 CEPT1 CDKN3 DHDDS MYCBP2 WNK1 SLC26A11 CPS1 MECOM ZNF213 ZNF584 TMEM145 RHPN1 ATE1 SNAPIN DONSON E2F8 POLR1H EIF4G3 LARGE2 NTPCR RANGRF SH3PXD2A GOSR2 HECTD3 SPOP INPP5E UBE2I HES4 CAMLG REX1BD UNKL BRME1 IVNS1ABP NDUFAF2 HSPA14 PHKG2 FER MAP4K4
